Paper: PMC11292530
Source: Rummagene, which extracts columns of genes from supplementary tables. Genes are given as human symbols even where the study used another organism, and not in the table's order.

Column: mmc2.docx-0-Table_S2_The_list_of_mutational_subtypes_detected_by_the_OncoCarta_Assay_and_MassARRAY; mmc5.xlsx-Sheet1-ID
Genes (18): ABL1 AKT1 AKT2 BRAF EGFR ERBB2 FGFR1 FGFR3 FLT3 HRAS JAK2 KIT KRAS MET NRAS PDGFRA PIK3CA RET

Column: mmc4.docx-0-170_genes_containing_all_exons_are_included
Genes (103): ABCA10 ABCA8 ABCB7 ABCC11 ABCC8 ABL1 ABL2 ACE ACIN1 ACOT11 ACP3 ACSL1 ACSM5 ACSS3 ACTL6B ADAM23 ADAM33 ADAMTS12 ADAMTS16 ADAMTS19 ADAMTS20 ADAMTS5 ADAMTSL1 ADD2 AGMAT AGTPBP1 AHCTF1 AK5 AKR1B10 AKR1C1 AKT1 AKT2 AKT3 ALDH1A3 ALDH2 ALG5 ALK ALX4 AMOT ANK2 ANKRD13D ANKRD27 ANKRD28 ANKRD30A ANKRD30B ANKRD36B ANO2 AP1B1 AP1G2 AP3B1 APAF1 APC APLP2 APMAP APPL2 AQP12A AR ARAF ARFGAP1 ARFRP1 ARHGAP35 ARHGAP40 ARHGEF1 ARHGEF7 ARPC4-TTLL3 ASH2L ASTN1 ASXL2 ATAD2B ATG9B ATM ATP10B ATP10D ATP12A ATP2C1 ATP6V0A2 ATP8B2 ATR ATXN2 ATXN7L2 AURKA AURKB AXL BAP1 BAX BBS9 BCAS1 BCAS2 BCL2 BLOC1S1 BMAL1 BMPR1B BRAF BRF1 BRSK2 BRWD3 BSG BTNL3 BTRC C19orf38 MET RARA TIGAR

Column: mmc4.docx-0-170_genes_containing_all_exons_are_included_1
Genes (103): BRAF BRCA1 BRCA2 BRD2 BRD3 BRD4 BTK C1QA C1S C1orf35 C9orf43 CACNA1A CACNA1D CACNA1E CADM2 CAMKK1 CAPRIN1 CARS1 CARS2 CASP8 CASP8AP2 CASQ2 CATIP CATSPER2 CBFB CBL CBX4 CCDC159 CCDC17 CCND1 CCND2 CCND3 CCNE1 CCT3 CCT6B CD1E CD274 CD300LF CD5L CD9 CD99 CDH1 CDH18 CDH23 CDH26 CDK11A CDK12 CDK13 CDK14 CDK18 CDK19 CDS1 CEACAM20 CECR2 CELA2B CGN CHD3 CHD4 CHD6 CHI3L1 CISD3 CLCN7 CLEC16A CLINT1 CNGB3 CNKSR2 CNOT3 CNOT4 CNTN1 CNTN4 CNTN5 CNTNAP3B CNTNAP5 COASY COL14A1 COL16A1 COL19A1 COL1A1 COL25A1 COL4A5 COL4A6 COL5A1 COL5A2 COL5A3 COL6A5 COL6A6 COL9A1 COPA COPG1 CPA1 CPSF3 CPSF6 CRTAM CRTAP EMSY FGFR1 FIRRM GOLM2 KASH5 KIF5B LSMEM1 NOL4L SPOUT1

Column: mmc4.docx-0-170_genes_containing_all_exons_are_included_2
Genes (105): ABL1 AGO2 BCL2L11 CDK4 CDK6 CDK8 CDKN1A CDKN1B CDKN2A CDKN2B CHEK1 CHEK2 COL26A1 CRKL CRYBG3 CSF1R CSMD1 CSMD3 CSN3 CSNK1E CSPP1 CTCF CTIF CTNNA2 CTNNB1 CTSF CYP2A13 CYP3A4 CYP4A11 CYTH4 DCLK2 DCST1 DDB1 DDR1 DDR2 DDX24 DDX3X DEPDC4 DGKK DHCR24 DHDDS DHX9 DIAPH1 DKC1 DLST DMD DMXL1 DMXL2 DNAH10 DNAH5 DNAH9 DNAJC11 DNAJC9 DNMT3A DNTTIP1 DOCK11 DOCK3 DOT1L DPP10 DPP4 DRGX DUOX1 DYSF DZANK1 ECHDC1 EDN1 EEF1A1 EFCAB5 EFCAB6 EFCAB7 EFNA5 EGFR EIF1AX EIF2B5 EIF3E EIF3I EIF4ENIF1 EIF4H ELAVL3 ELL3 ENPP2 ENTPD6 EPB41L2 EPB41L4B EPHA2 EPHB1 EPS8L3 ESD ETNK2 ETV1 EXOC4 EXOC5 EXOC6 EXOC7 EXTL3 EYA4 F8 F9 FAH FAM114A2 FAM131B FAM135B FAM13C FGFR2 MICU3

Column: mmc4.docx-0-170_genes_containing_all_exons_are_included_3
Genes (102): ADGRA3 ADGRD1 ADGRD2 ADGRG5 ARHGAP45 BRD3 BRINP3 CYRIA CYRIB EPHA3 EPHA5 ERBB2 ERBB3 ERBB4 ERCC1 ERG ESR1 EZH2 FAM177B FAM3A FAM86B1 FAN1 FANCC FASTK FAT1 FATE1 FBN2 FBXW7 FCGR2A FCGR2B FCGR3A FDCSP FGFR1 FGFR2 FGFR3 FLNC FLOT2 FLT3LG FMN2 FMNL3 FNDC4 FNIP2 FOLH1 FOXJ2 FRG1 FRG2B FRMD4A FRMPD2 FRMPD4 FSD2 FSHR FUBP1 FUNDC1 GAB3 GABRD GAD2 GALNT13 GALNT14 GFRAL GIGYF1 GINS4 GIPR GKN2 GLB1L3 GLYR1 GMDS GNPTAB GOLGA4 GPAT2 GPATCH2 GPS2 GRIA3 GRIK2 GUCY1A1 GUCY2C H3C2 HAAO HAP1 HAUS5 HAUS6 HCN1 HDAC6 HECTD4 HECW1 HECW2 HID1 HLA-DRB1 HLA-DRB5 HMCN1 HNF4A HOMER2 HPS3 HPS4 HSPA12B HSPD1 HYDIN IBSP IFT172 IGSF9 LARGE2 MROH2B TERT

Column: mmc4.docx-0-170_genes_containing_all_exons_are_included_4
Genes (103): ADGRL3 BRD4 CARMIL3 CEMIP CRACDL DRC11 ELP1 FGFR4 FLCN FLT1 FLT3 FLT4 FOXA1 FOXL2 GAB2 GATA3 GNA11 GNAQ GNAS HDAC1 HDAC4 HGF HRAS IDH1 IKBKE IL11RA IL13RA2 IL1RAPL1 IL6ST IMPG1 INHBA INPP5J ITFG2 ITGA8 ITGA9 ITIH1 ITLN2 ITM2A ITPKB ITPR1 KCNAB2 KCNH6 KCNQ2 KDM4A KDM6A KEAP1 KIAA0319 KIAA1191 KIF13A KIF1B KIF26B KIFAP3 KIFC1 KIR2DL3 KIR3DL3 KLHL1 KLHL14 KLK1 KMT2C KRT2 KRT9 KRTAP5-5 KTN1 L3MBTL1 LARP1 LCN10 LCT LCTL LETM1 LGALS13 LILRB3 LILRB4 LIPN LMAN1L LMBR1L LPCAT4 LRBA LRP1B LRP2 LRP4 LRRC2 LRRC7 LRRC72 LRRD1 LRRFIP2 LRSAM1 LTBP1 LUC7L2 LUZP4 MAEL MAGI1 MAN2A1 MAP2 MAP2K4 MAP3K1 MAP4K1 MAPKAPK3 MAPRE3 MAST1 NTRK1 RUBCN TMEM131L TMEM94

Column: mmc4.docx-0-170_genes_containing_all_exons_are_included_5
Genes (102): EGFR IDH2 IGF1R IL7R INPP4B IRS2 JAK1 JAK2 JAK3 KDR KIT KMT2A KRAS MAP2K1 MAP2K2 MAPK1 MAPK3 MBIP MBTPS2 MCF2L2 MCL1 MCOLN2 MDGA2 MDM2 MDN1 MED23 MEFV METTL14 METTL5 MGAM MICALL1 MID1 MIER2 MLPH MORC1 MORN1 MRPL1 MRPL24 MRPS18B MSI1 MTA2 MTM1 MTR MTTP MUC5B MUS81 MYB MYBPC2 MYCBP2 MYH15 MYH2 MYH4 MYH8 MYH9 MYL5 MYL6 MYLK2 MYO3A MYOM1 NACAD NARF NAT10 NAV3 NBPF1 NBPF10 NCF2 NCKAP1 NCOR1 NCOR2 NEK5 NELL1 NFE2L2 NIPBL NLGN3 NLRC3 NLRP4 NMI NOP2 NOS1 NOS2 NRXN1 NRXN2 NT5C3B NTM NTRK3 NUDCD2 NUP205 NUP210 NUTM1 NWD1 NXF1 OBP2A OBP2B OCA2 OR2T4 OR4A15 OR4C6 OR5L2 OR6F1 OSBPL10 OTOA OTOGL

Column: mmc4.docx-0-170_genes_containing_all_exons_are_included_6
Genes (104): HACD3 MDM4 MED12 MET MITF MLH1 MLH3 MPL MS4A1 MSH2 MSH3 MSH6 MTOR MYC MYD88 NF1 NF2 NOTCH1 OVCH1 P4HB PABPC4 PACS2 PAEP PAGE1 PARP4 PCK2 PCLO PCNT PCNX2 PCSK5 PCYT1A PDCD6 PDE1C PDE2A PDE4DIP PDGFRA PDIA5 PDILT PDRG1 PEX6 PGAP1 PHACTR3 PHF20L1 PHYH PI4KB PIP4K2C PIP5K1C PIWIL1 PKD1L2 PKHD1 PKLR PLAC8 PLCB4 PLCZ1 PLEC PLK2 PLOD3 PLXNA1 POLDIP2 POLE POLR2J POLR3B POLR3GL POLRMT POM121L12 POTEG PPA1 PPDPF PPEF1 PPFIBP2 PPIL2 PPP1R17 PPP4R4 PQBP1 PREB PREX2 PRKACA PRKAG3 PRKCD PRKDC PRKN PRKX PRRX1 PRSS1 PRUNE1 PSG2 PSG5 PSIP1 PSMC4 PSMC6 PSTPIP1 PTBP3 PTCD3 PTGES3L-AARSD1 PTGS2 PTPN13 PTPRA PTPRD PTPRM PYHIN1 QRICH2 RAB1B RAF1 SLCO5A1

Column: mmc4.docx-0-170_genes_containing_all_exons_are_included_7
Genes (100): BCR COP1 NOTCH2 NOTCH3 NOTCH4 NRAS NTRK1 NTRK3 OBI1 PALB2 PDGFRA PDGFRB PDK1 PIK3CA PIK3CB PIK3R1 PIK3R2 PMS1 PMS2 PRKAA1 RAB6A RAC2 RALBP1 RAPGEF2 RARB RASEF RBM6 RBMX RCC1 REC8 REG1B RELN RERE RFX3 RNF215 ROBO3 RPL36A RPS5 RPS6KA1 RPTOR RPUSD4 RREB1 RRP7A RUNDC3A RUNX1 RYR2 RYR3 SAFB2 SAG SAGE1 SAMD8 SCN10A SCN3A SCN7A SCN9A SDK2 SEC14L4 SEC24B SEH1L SELP SEMA6A SERPINA7 SETD1B SETD2 SF1 SF3B1 SF3B3 SF3B6 SGCZ SGIP1 SGK1 SGPL1 SH2D3A SH3BGR SH3PXD2A SHISA4 SI SIDT2 SIK3 SIM1 SIM2 SLC13A3 SLC17A6 SLC17A8 SLC25A1 SLC25A30 SLC26A3 SLC2A2 SLC30A5 SLC35B2 SLC35B4 SLC38A4 SLC38A5 SLC43A1 SLC45A1 SLC4A10 SLC4A4 SLC5A1 SLC6A5 SLC8A1

Column: mmc4.docx-0-170_genes_containing_all_exons_are_included_8
Genes (100): ERG PSMB1 PSMB5 PTCH1 PTCH2 PTEN PTPN11 RAF1 RARA RB1 RET RHEB RHOA RICTOR RNF43 ROCK1 ROS1 RPS6KB1 SLC38A12 SMTN SNTG1 SORCS3 SPAG16 SPART SPATA13 SPINT1 SPPL2A SPPL3 SPRED1 SPTA1 SRRT SSBP3 SSH2 ST18 ST6GALNAC1 STAG2 STAT4 STAT6 STK11IP STK31 STX3 SULT1A4 SUPT5H SUPT6H SYCP2L SYNE1 SYNE2 SYNJ2 TAF1B TAF6 TARBP1 TBC1D1 TBC1D21 TBC1D3 TBC1D5 TBL1X TBP TBX15 TBX22 TBX3 TCF20 TCF4 TCP11 TEK TESC TEX35 TFDP1 TGDS TGM2 TGM5 THBS2 THEM5 THOC1 THSD7A THSD7B TIMD4 TIMM44 TIMP3 TJP3 TLE1 TLL1 TMC2 TMED8 TMEM120B TMEM132D TMEM145 TMEM247 TMEM80 TMEM87A TMTC4 TMX3 TNFAIP6 TNFSF4 TNN TNNT1 TNR TNS3 TP53BP1 TPCN1 TPH2

Column: mmc4.docx-0-170_genes_containing_all_exons_are_included_9
Genes (100): CFAP251 CFAP44 RET SMARCA4 SMARCB1 SMO SRC STAT1 STAT3 STK11 SYK TMPRSS2 TOP1 TP53 TPTE TRIM33 TRIM51 TRIM58 TRIML1 TRIO TRIP11 TRMT112 TRPC5 TRUB1 TSC1 TSC2 TSGA10 TSKS TSLIG1 TSPAN12 TSR2 TTF2 TTN TUBA3C TUBGCP4 TUBGCP5 TYK2 TYRP1 U2AF1 U2AF2 UBASH3A UBE2Q1 UBE4B UCHL3 UCK2 UGT8 ULK3 UMOD UNC13A UNC13D UNC5D USP12 USP34 USP39 USP45 USP48 VAV1 VEGFA VEZF1 VHL VILL VIT VPS13A VPS33B VSIG4 WAS WASL WDR44 WDR62 WDR72 WDTC1 WLS WSCD2 WWP2 XBP1 XPO1 XPO4 XPO5 XRCC1 ZAP70 ZC3H13 ZC3H7B ZDHHC11 ZFC3H1 ZFR ZMYM4 ZNF143 ZNF350 ZNF385A ZNF414 ZNF512B ZNF541 ZNF563 ZNF614 ZNF687 ZNF705B ZNF705G ZNF711 ZNF804B ZSWIM8

Column: mmc6.xlsx-Sheet1-ID
Genes (102): ALK APC ARID1A ARID2 ATM ATP1A1 ATR B2M BAP1 BLM BMPR1A BRCA1 BRCA2 BRINP3 BRIP1 CCND3 CD274 CDH1 CDKN2B CHEK1 CHEK2 CIITA CREBBP CTCF CTNNB1 CUL3 DHX35 DNMT3A EPHB1 ERBB3 ERCC3 ERCC4 ERCC5 FANCA FANCC FAS FAT1 FAT2 FAT4 FGF3 GATA3 GNAS GRM3 H2BC11 HOXB13 IGF2 IRF4 KDM5C KDR KEAP1 KIF5B KMT2A KMT2C LRP1B MAP3K1 MDM2 MDM4 MLH1 MLH3 MRE11 MSH2 MSH6 NBN NFKBIA NKX2-1 NLRC3 NOTCH1 NOTCH2 NSD1 PARP4 PBRM1 PDGFRB PIK3C2G PMS2 POLD1 POLE PTEN PTPN11 PTPRD PTPRT RAD50 RAD51 RAD51B RAD51D RAD54L RICTOR RNF43 ROS1 RPTOR SMAD2 SMAD3 SMAD4 SOX9 STK11 SVEP1 TET2 TP53 TP73 TSC1 UGT1A1 WSCD2 ZFHX3
